Gene lists read by software from the paper's tables and supplementary files (Rummagene). Names were converted to human gene symbols, whatever the organism studied; row order is not kept.

Genes (79): PRSS23 CTSA LONP1 RNPEP CFLAR PSMA2 CASP4 CASP6 DPP3 PEPD PAN2 HTRA1 DNPEP ABHD4 DPYSL3 NID1 MALT1 CTSK MMP9 PSMB8 LTF CTSB CFI MEST CAPN2 AGA ADGRL4 ZMPSTE24 PSMA7 CASP1 ABHD11 USP39 TFRC AEBP1 SEC11A TNFAIP3 PMPCB USP3 ADAM12 MST1 PCSK5 TPP1 ADAM9 BCHE AGBL5 RHBDF1 USP1 BACE2 DAG1 CLPP PLAT GGH CAD PRCP CTSC CTSL ADAMTS5 ESPL1 CPM LAP3 CTSO PSMB9 CTSS PSMA5 C1RL C1R MMP2 ERAP2 CASP7 PLAU ENPEP CPVL EIF3F GFPT2 ADGRG1 C1S GMPS ADAMTS9 CASP3
Column: pone.0142116.s001.xls-GBM_U-GeneSymbol
Caption: There are errors in **S6**  Selected differentially-expressed protease genes.(XLS)  Click here for additional data file

Genes (34): SCPEP1 CTSD PSMD7 CNDP2 STAMBPL1 PA2G4 ERAP2 XPNPEP1 PITRM1 DPP9 PSMB10 EIF3F ADGRG1 APEH XPNPEP3 NRDC PSMB2 MMP3 SUPT16H GFPT2 CTSK CAPN1 AMZ2 USP49 RHBDF1 UCHL1 PSMA5 USP5 METAP2 PSMB1 DPYSL3 CTSL PSMB7 TFRC
Column: pone.0142116.s001.xls-U87_crossPlatform_U-GeneSymbol
Caption: There are errors in **S6**  Selected differentially-expressed protease genes.(XLS)  Click here for additional data file

Genes (13): NDRG1 GFPT2 CTSS HTRA1 ESPL1 ADGRG1 MMP3 TFRC MME ERAP2 MGLL TMPRSS15 CTSK
Column: pone.0142116.s001.xls-U87_samePlatform_U-GeneSymbol
Caption: There are errors in **S6**  Selected differentially-expressed protease genes.(XLS)  Click here for additional data file

Genes (9): PSMA5 PSMB7 TFRC PSMB2 ADGRG1 CTSD ERAP2 PRSS35 ADAM19
Column: pone.0142116.s001.xls-U373_crossPlatform_U-GeneSymbol
Caption: There are errors in **S6**  Selected differentially-expressed protease genes.(XLS)  Click here for additional data file

Genes (8): GGH PSMB3 USP1 CTSH TFRC CFI CTSL PSMB8
Column: pone.0142116.s001.xls-U373_samePlatform_U-GeneSymbol
Caption: There are errors in **S6**  Selected differentially-expressed protease genes.(XLS)  Click here for additional data file

Genes (34): NDRG3 CAPN3 MGLL ADGRL3 KLK6 TF ABHD10 CPE KLK7 USP11 TRHDE ABHD14A PCSK1 ADAM23 AGTPBP1 PITRM1 NDRG4 PPME1 ADGRB2 PREPL ASRGL1 ASNS USP25 CRMP1 CELSR2 UCHL1 ADGRB3 PRSS3 PCSK2 ADGRL1 OTUB1 USP46 ABHD6 DPYSL4
Column: pone.0142116.s001.xls-GBM_D-GeneSymbol
Caption: There are errors in **S6**  Selected differentially-expressed protease genes.(XLS)  Click here for additional data file

Genes (31): RNPEP ASAH1 ERMP1 FAP PLAT AGA ABHD14B ADGRB2 USP19 PRSS23 ADAMTS5 PSMA7 FURIN PGPEP1 USP47 CTSO C1R USP9X ADAM12 BCHE BACE1 USP11 RNPEPL1 USP32 CASP6 EPHX1 CPE CTSF OTUD5 BLMH USP40
Column: pone.0142116.s001.xls-U87_crossPlatform_D-GeneSymbol
Caption: There are errors in **S6**  Selected differentially-expressed protease genes.(XLS)  Click here for additional data file

Genes (16): CPE C1RL PLAT NLGN4X DPYSL3 ANPEP ADAM19 ADAM9 AEBP1 NID1 MEST ADGRL4 TRHDE PRSS23 USP9Y PRSS12
Column: pone.0142116.s001.xls-U87_samePlatform_D-GeneSymbol
Caption: There are errors in **S6**  Selected differentially-expressed protease genes.(XLS)  Click here for additional data file

Genes (16): PSMA7 ADAMTS1 RNPEPL1 ABHD14B ADAM9 CAPN2 C1R ASAH1 OTUD5 MMP14 QPCT BACE2 ADGRB2 ADAM12 USP47 MEST
Column: pone.0142116.s001.xls-U373_crossPlatform_D-GeneSymbol
Caption: There are errors in **S6**  Selected differentially-expressed protease genes.(XLS)  Click here for additional data file

Genes (17): CPA4 CPA3 MMP2 TRHDE ANPEP PAPPA MEST FAP PRSS12 CPE AEBP1 PAMR1 QPCT ADGRL4 ADGRL2 ADAMTS1 ADAMTS5
Column: pone.0142116.s001.xls-U373_samePlatform_D-GeneSymbol
Caption: There are errors in **S6**  Selected differentially-expressed protease genes.(XLS)  Click here for additional data file

Genes (46): LY75 SLPI ADGRL4 TIMP2 CSTA CSTB SERPINA1 SPARC NID1 A2M FCGBP VWF C3 IGFBP5 IGFBP2 PI3 VCAN FSTL1 BCAN NID2 CD74 BIRC5 CAST BIRC2 TIMP3 IGFBP3 SLCO2B1 COL6A3 ANOS1 SERPINH1 TFPI AGT CTSL NAIP MRC2 SERPINA3 SERPINB6 IGFBP4 SERPING1 TIMP1 SERPINE1 CTSS LAIR1 TIMP4 CTSK SERPINB1
Column: pone.0142116.s002.xls-GBM_U-GeneSymbol
Caption: There are errors in S6 and **S7**  Selected differentially-expresses protease inhibitor genes.(XLS)  Click here for additional data file

Genes (18): CST3 TFPI2 CTSK TFPI PI3 IGFBP6 CTSL FCAR CSTB LILRB1 SERPINB2 SERPINE2 BIRC3 LAIR1 CD74 LILRB3 COL7A1 SERPINB6
Column: pone.0142116.s002.xls-U87_crossPlatform_U-GeneSymbol
Caption: There are errors in S6 and **S7**  Selected differentially-expresses protease inhibitor genes.(XLS)  Click here for additional data file

Genes (15): SERPINB7 TIMP4 CSTB PI3 SERPINB2 SERPIND1 TFPI2 SCG5 COL6A3 IGFBP1 CD74 SLCO4A1 C3 CTSK CTSS
Column: pone.0142116.s002.xls-U87_samePlatform_U-GeneSymbol
Caption: There are errors in S6 and **S7**  Selected differentially-expresses protease inhibitor genes.(XLS)  Click here for additional data file

Genes (6): SERPINE2 LILRB1 LAIR1 IGFBP5 LILRB3 CST3
Column: pone.0142116.s002.xls-U373_crossPlatform_U-GeneSymbol
Caption: There are errors in S6 and **S7**  Selected differentially-expresses protease inhibitor genes.(XLS)  Click here for additional data file

Genes (16): PCSK1N WFDC1 SPOCK1 SPOCK3 CELSR2 APP CELSR3 TMEFF1 EPCAM SERPINI1 SPINT2 SERPINF1 PEBP1 SPOCK2 WFDC2 SCG5
Column: pone.0142116.s002.xls-GBM_D-GeneSymbol
Caption: There are errors in S6 and **S7**  Selected differentially-expresses protease inhibitor genes.(XLS)  Click here for additional data file

Genes (13): IGFBP3 NID2 VCAN CD109 BIRC2 SERPINH1 RECK TIMP3 XIAP MRC2 CTSF BIRC6 CAST
Column: pone.0142116.s002.xls-U87_crossPlatform_D-GeneSymbol
Caption: There are errors in S6 and **S7**  Selected differentially-expresses protease inhibitor genes.(XLS)  Click here for additional data file

Genes (16): ANOS1 CRIM1 IGFBP5 IGFBP4 A2M SPARC SPOCK1 FSTL1 SERPINF1 VCAN NID1 SERPINH1 ADGRL4 IGFBP2 LXN NID2
Column: pone.0142116.s002.xls-U87_samePlatform_D-GeneSymbol
Caption: There are errors in S6 and **S7**  Selected differentially-expresses protease inhibitor genes.(XLS)  Click here for additional data file

Genes (6): TIMP3 MRC2 BIRC2 WFDC1 CAST IGFBP2
Column: pone.0142116.s002.xls-U373_crossPlatform_D-GeneSymbol
Caption: There are errors in S6 and **S7**  Selected differentially-expresses protease inhibitor genes.(XLS)  Click here for additional data file

Genes (14): IGFBP4 IGFBP3 LXN SCG5 SERPINH1 TFPI2 FSTL1 SERPINF1 COL6A3 NID2 ADGRL4 ANOS1 SPINT2 TIMP3
Column: pone.0142116.s002.xls-U373_samePlatform_D-GeneSymbol
Caption: There are errors in S6 and **S7**  Selected differentially-expresses protease inhibitor genes.(XLS)  Click here for additional data file

Paper: PMC4626119
